Paper: PMC10105475 (part 2 of 3)
Source: Rummagene, which extracts columns of genes from supplementary tables. Genes are given as human symbols even where the study used another organism, and not in the table's order.

Column: 13148_2023_1477_MOESM2_ESM.xlsx-Unique_i-BET858_4h-Gene_Symbol
Genes (1114): AACS, AAR2, AASS, ABCA5, ABCA7, ABCB9, ABCC2, ABHD13, ABITRAM, ABT1, ABTB3, ACAD8, ACP4, ACP7, ACSBG1, ACTN2, ADAMTS7, ADAT2, ADAT3, ADM, ADNP, ADO, ADORA1, ADORA2B, ADRA2A, ADRB1, AEBP2, AFMID, AHNAK2, AHR, AK1, AKAP10, AKAP8, AKR1C2, ALAS1, ALDH1B1, ALG10B, ALG11, ALKBH1, ALKBH3, ALPG, AMH, ANGPTL6, ANKLE2, ANKRD40, ANKRD65, AOC3, AP5B1, APH1B, AREG, ARHGAP19, ARHGAP8, ARHGEF39, ARID1A, ARL6IP1, ARL8A, ARMC7, ARMCX5, ARMCX6, ARMH4, ARNT, ASF1B, ASNS, ATF1, ATF2, ATOSA, ATP10D, ATP1B3, ATXN1L, ATXN7L3B, B3GALT6, B4GAT1, BAIAP2, BANP, BBS10, BCL2L1, BCL3, BCL6, BCL7A, BCL9, BCORL1, BFAR, BICRA, BLOC1S5, BLTP3A, BLZF1, BMI1, BMP8B, BOC, BOD1, BRD10, BRD2, BRINP1, BRIX1, BRWD1, BTD, BUD13, C11orf96, C12orf43, C14orf132, C19orf12, C1D, C1QL4, C1orf115, C1orf216, C2CD4B, C5orf34, C6orf136, CA7, CABP1, CABP7, CACHD1, CACNA1I, CALB1, CALCRL, CALHM3, CAPN15, CARD10, CAVIN1, CBFA2T2, CBR3, CBX6, CCDC112, CCDC12, CCDC142, CCDC152, CCDC184, CCDC200, CCDC51, CCDC59, CCDC66, CCDC68, CCDC69, CCDC71, CCDC80, CCDC85B, CCDC86, CCN2, CCNE1, CCNJL, CCNQ, CCR3, CD200R1, CD247, CD27, CDC14A, CDC23, CDC42EP4, CDC42SE1, CDC7, CDCA2, CDCA7, CDK20, CDK6, CDKN1C, CDKN2B, CDPF1, CDR2, CEL, CEMIP2, CEP20, CEP295NL, CEP72, CEP97, CFAP157, CHAC1, CHD9, CHORDC1, CHRNA5, CHST10, CHSY3, CIB4, CILP2, CIMIP2A, CIPC, CIRSR, CITED2, CKB, CLCN2, CLCNKA, CLIC2, CLIP2, CLIP4, CLVS2, CNKSR3, CNOT2, CNOT9, COA6, COA7, COG3, COIL, COL25A1, COTL1, COX10, CPLANE2, CPSF7, CRACR2B, CREBBP, CREBZF, CRYBG3, CSKMT, CSRP2, CSTF1, CSTF2T, CTDSP1, CTR9, CTTNBP2NL, CTU1, CUL5, CWC22, CWC25, CXCL14, CXCL3, CXXC5, CYP2U1, CYP46A1, DACH1, DCAF1, DCAF15, DCAF16, DCP1B, DDIT4, DDN, DDX59, DDX6, DEDD, DENND6A, DEPDC1, DHODH, DHX32, DHX35, DHX57, DICER1, DIDO1, DIRAS2, DLG1, DLL1, DLX1, DLX2, DLX3, DLX5, DNAI3, DNAJB4, DNAJC1, DNAJC2, DNAJC3, DPYSL3, DTWD1, DUS2, DUSP1, DUSP10, DUSP2, DUSP4, DUSP5, DUSP7, DUSP8, DYNC1I1, DYNLL1, DYNLL2, DYRK2, E2F2, E2F5, E2F8, EDA, EDC3, EEIG1, EGR1, EIF4A1, ELAVL2, ELF2, ELK4, ELMOD3, EMSY, EOMES, EP300, EPB41L5, EPC2, EPGN, EPHA5, EPOR, EPS8, ERFE, ERI2, ESRP2, ESRRB, ESX1, ETS2, EVA1B, EXD2, EXOG, EXOSC3, FABP3, FABP5, FAF2, FAM111B, FAM171B, FAM221A, FAM241B, FANCF, FANCM, FASTKD1, FASTKD2, FBLIM1, FBXO8, FCGR1A, FCHO2, FDXR, FEM1C, FGF22, FGF9, FHIP2A, FILIP1L, FLRT3, FLVCR1, FNDC1, FNTB, FOXI3, FOXJ2, FOXK2, FOXO6, FRAT2, FREM2, FRMPD3, FRS3, FSAF1, FSTL3, FTCD, FUT4, FYCO1, FZD1, FZD4, FZD7, FZD8, FZR1, G0S2, GABPA, GABPB1, GAD1, GADD45A, GADD45G, GALNT10, GALR3, GAN, GAR1, GAST, GATAD1, GCLC, GCOM1, GDF11, GEM, GEMIN6, GLDC, GLRX, GLRX2, GLUL, GMEB2, GMNC, GOLGA6A, GOLGA6D, GOLPH3, GOLT1B, GOT1, GPANK1, GPATCH1, GPBP1, GPR146, GPX8, GREB1L, GRID2IP, GRK3, GRM4, GSDMB, GSE1, GSKIP, GSTM3, GTF3C4, GTPBP4, GUCY2C, H1-0, H1-10, H1-2, H1-4, H2AC6, H2AJ, H2AX, H2BC11, H2BC12, H2BC17, H3-3B, H3C1, H3C12, H3C13, H3C8, H4C14, H4C8, H4C9, HBA1, HBA2, HCFC2, HCLS1, HCN2, HEATR1, HEATR5A, HEATR6, HEMK2, HERPUD1, HHEX, HIC1, HLA-E, HMGA2, HMGXB4, HOXA11, HOXA2, HOXA6, HOXA7, HRH3, HS6ST1, HS6ST3, HSD11B2, HSPA1B, HTRA1, HVCN1, HYAL1, ID4, IDI1, IER5L, IFI6, IFT70A, IGF2BP3, IGHMBP2, IHH, IL10RA, IL15RA, IL16, IL17C, IL36RN, INAFM2, INO80D, INSIG1, INSIG2, INTS14, INTU, IPPK, IQANK1, IQCJ-SCHIP1, IRAK2, IRF2BP2, IRF2BPL, IRF6, ISM1, ISOC1, ITGB8, IVNS1ABP, IWS1, JAG2, JKAMP, JPT1, JRK, JUNB, KANSL1, KAT14, KAT5, KBTBD4, KCNE1, KCNG3, KCNJ11, KCNK12, KCNK13, KCNK5, KCTD1, KCTD14, KCTD20, KDF1, KDM4D, KDM8, KDSR, KEAP1, KIAA0753, KICS2, KIF15, KIF21A, KIF24, KIRREL1, KISS1R, KLF11, KLF13, KLHL21, KLHL25, KLHL28, KLHL32, KLHL38, KLHL7, KMT5B, KNOP1, KRABD3, KRAS, KRR1, LAMP3, LARS2, LATS1, LCLAT1, LEPROTL1, LETM2, LIG4, LILRB5, LIN9, LIPI, LLGL2, LMOD1, LNP1, LNX2, LONRF2, LONRF3, LOXL2, LPIN2, LRIG3, LRRC31, LSM11, LTV1, LYN, MAFB, MAN1A1, MAP1LC3B2, MAP3K14, MAP3K5, MAPKBP1, MARCHF2, MARCKS, MAT2A, MAU2, MBIP, MBOAT1, MCIDAS, MDFI, MDGA1, MDM2, MED1, MED10, MED22, MED26, MED30, MED6, MED7, MED8, MEIOB, METTL1, METTL6, MFAP3L, MGA, MICU3, MIDN, MIEF1, MISO1, MIX23, MKRN3, MLX, MMD, MMP11, MORC4, MOSMO, MREG, MRNIP, MRPL44, MRPL50, MRTFB, MSANTD4, MSI1, MSX2, MTBP, MTERF4, MTFR2, MTG2, MTUS1, MTX3, MUL1, MVB12B, MYLIP, MYNN, MYO1E, MYRFL, NAA15, NAA25, NAAA, NAB2, NAIF1, NANS, NAPEPLD, NAT1, NCBP3, NCKAP5L, NDEL1, NDRG4, NDST1, NEDD9, NELFA, NEU1, NFATC2, NFYC, NHLRC1, NIF3L1, NKAIN1, NKAPD1, NKD2, NLRC4, NLRC5, NME6, NMRK1, NOVA2, NPFFR1, NPHP3, NR1I3, NR3C1, NRG2, NRROS, NRXN1, NSD1, NSRP1, NSUN4, NTSR2, NUDT12, NUFIP1, NUP35, NUP50, NUTM2B, NUTM2D, NXT1, OCEL1, OGFRL1, OMP, ORC2, OSGIN1, OSR1, OSR2, OTUB2, OTUD6B, OTULIN, OVOL1, OXCT2, OXGR1, P2RY6, P3H1, P4HA3, PAFAH1B1, PAFAH1B2, PAFAH2, PAIP2B, PAK6, PALM2AKAP2, PAN3, PANK4, PAQR8, PARP2, PAX5, PAX9, PCDH9, PCK2, PCSK5, PDCD2L, PDIK1L, PDLIM2, PDLIM3, PDPK1, PDS5B, PEX11B, PEX12, PEX14, PFKFB3, PFKFB4, PHC2, PHF23, PHIP, PHLDA3, PIGBOS1, PIK3R1, PIK3R3, PIM1, PIP5K1B, PITHD1, PITX2, PIWIL2, PIWIL4, PLCD1, PLEKHA7, PLEKHG3, PLGLB1, PLIN4, PLK3, PLK4, PLK5, PLXNA3, PMAIP1, PNMA8A, PNP, PNPLA2, POLL, POLR1B, POLR3D, POLR3F, POLR3G, PPAN, PPARGC1B, PPIL1, PPIL4, PPM1K, PPP1R10, PPP1R15A, PPP1R3C, PPP2R2D, PPP4R3A, PPRC1, PPWD1, PRAG1, PRDM11, PRIM1, PRKAA2, PRKCG, PRMT6, PRODH, PRP4K, PRPF38B, PRR12, PRUNE1, PSKH2, PSMG2, PTAR1, PTDSS1, PTER, PTGER3, PTP4A1, PTPN21, PTPN3, PTPN9, PUM1, PUM2, PURB, PYM1, QNG1, QTRT2, RAB11FIP1, RAB19, RAB30, RAB3A, RAB3D, RAB9B, RAD18, RAET1G, RAI1, RANBP6, RAP2B, RAP2C, RASIP1, RASSF10, RBL1, RBM11, RBM22, RBM23, RBM26, RBM39, RBM46, RBM4B, RBM7, RBPJ, RBSN, RCOR3, RDH13, RDH14, RELB, RETSAT, RFPL4A, RFX1, RFX7, RGS16, RGS19, RHCE, RHEBL1, RHOV, RHPN2, RIBC2, RNF122, RNF183, RNF217, RNF34, RNF44, RNPC3, RPP25, RPRD1B, RPRM, RPUSD4, RRBP1, RRS1, RSPO1, RSPO2, RTN4IP1, S100PBP, S1PR2, SACK1D, SACK1E, SAP30BP, SART3, SAT1, SBNO2, SCAF8, SCNN1G, SDC4, SDHAF2, SDR42E1, SEC23IP, SELPLG, SENP6, SENP7, SEPHS2, SEPTIN4, SERINC5, SERPINE1, SERPINE3, SERTAD2, SERTM1, SESN1, SETD1A, SFRP2, SGK1, SGPP2, SHLD3, SIAH1, SIDT2, SIM1, SLBP, SLC10A3, SLC16A10, SLC16A3, SLC16A6, SLC1A5, SLC25A19, SLC25A25, SLC25A33, SLC25A4, SLC30A1, SLC30A2, SLC35B4, SLC35E4, SLC35F6, SLC41A1, SLC43A1, SLC4A1AP, SLC6A17, SLC6A8, SLC9A4, SLFN5, SLIT2, SLITRK1, SMC3, SMCR8, SMG8, SMG9, SMIM14, SMIM15, SMIM45, SMTNL2, SMYD5, SNORC, SNPH, SNRNP35, SNW1, SNX22, SNX25, SOX11, SOX12, SOX9, SP1, SP2, SPAG9, SPIN1, SPMAP2L, SPSB1, SPTAN1, SPTBN4, SPTSSA, SQSTM1, SREK1, SRGAP1, SRSF12, SRSF4, STARD8, STRN3, STX18, SYBU, TAB1, TADA1, TAOK1, TBC1D10B, TBC1D22B, TBC1D2B, TBK1, TCERG1, TCF15, TCHP, TDRD6, TEF, TEFM, TENT5B, TET2, TFEB, TGFBRAP1, THAP1, THAP6, THBS1, THUMPD1, THUMPD2, THY1, TIAM1, TICAM1, TIMM21, TIPIN, TLCD3B, TLK1, TLL1, TLR3, TMCC2, TMCC3, TMEM101, TMEM102, TMEM106A, TMEM109, TMEM115, TMEM132B, TMEM138, TMEM167B, TMEM168, TMEM171, TMEM186, TMEM229B, TMEM250, TMEM263, TMEM267, TMEM268, TMUB2, TNFRSF8, TNFSF4, TNIP3, TNK1, TNRC6A, TOB1, TOPBP1, TOR1B, TP53BP1, TRAF2, TRAM1L1, TRIP10, TRIP11, TRIQK, TRMO, TRMT5, TRMT61A, TSLIG2, TSPAN13, TSSC4, TTC33, TTC5, TTC7A, TTI1, TUBA1A, TUBB2B, TUBB3, TUBB4B, TUBB6, TUBGCP3, TUSC1, TUT7, TYW2, TYW3, UBASH3B, UBE2A, UBE2S, UBN2, UBR5, UBXN10, UCP1, UNC50, URB2, USF3, USP21, USP30, USP42, USP54, USPL1, UTP15, UTP18, UTP23, UTP25, UXS1, VAX2, VEZF1, VIRMA, VLDLR, VMA12, VPS33A, VPS37C, WDR35, WDR36, WDR43, WDR48, WDR5B, WDR76, WDR81, WNT9B, XPO1, XRN1, YARS2, YEATS4, YRDC, ZBTB14, ZBTB2, ZBTB33, ZBTB45, ZBTB6, ZC2HC1C, ZC3H12A, ZC3HAV1L, ZC3HC1, ZCCHC4, ZDHHC21, ZFAT, ZFHX4, ZFP14, ZFP36, ZFP62, ZFP82, ZFP90, ZFP91, ZFX, ZFYVE26, ZGPAT, ZIC2, ZMAT4, ZNF124, ZNF143, ZNF146, ZNF148, ZNF165, ZNF2, ZNF202, ZNF212, ZNF22, ZNF229, ZNF232, ZNF233, ZNF234, ZNF235, ZNF24, ZNF260, ZNF268, ZNF280C, ZNF30, ZNF316, ZNF317, ZNF329, ZNF335, ZNF33A, ZNF33B, ZNF346, ZNF354C, ZNF382, ZNF384, ZNF407, ZNF418, ZNF440, ZNF442, ZNF444, ZNF449, ZNF473, ZNF548, ZNF551, ZNF561, ZNF568, ZNF579, ZNF585B, ZNF587B, ZNF605, ZNF614, ZNF618, ZNF619, ZNF628, ZNF649, ZNF66, ZNF670, ZNF677, ZNF678, ZNF691, ZNF7, ZNF70, ZNF703, ZNF747, ZNF761, ZNF770, ZNF776, ZNF780A, ZNF787, ZNF8, ZNF813, ZNF821, ZNF829, ZNF839, ZNF844, ZNF846, ZNF879, ZNF92, ZNHIT2, ZRSR2, ZSCAN26, ZSCAN29, ZSWIM5, ZSWIM6, ZXDB, ZZZ3

Column: 13148_2023_1477_MOESM2_ESM.xlsx-i-BET151_24h-Gene_Symbol
Genes (1961): AADAC, AAMDC, AASS, ABCA3, ABCA4, ABCA5, ABCA7, ABCB1, ABCB4, ABCB5, ABCC10, ABCD2, ABCD3, ABCG1, ABHD3, ABTB2, ACADSB, ACAP3, ACBD7, ACER2, ACKR2, ACKR3, ACP3, ACP7, ACSBG1, ACSL1, ACSM3, ACTBL2, ACVR1C, ADA, ADAM21, ADAM22, ADAM23, ADAMTS1, ADAMTS15, ADAMTS5, ADAMTS7, ADAMTS8, ADAMTS9, ADARB1, ADAT2, ADCK5, ADCY1, ADCY7, ADGRF1, ADGRF3, ADGRF4, ADGRG1, ADGRV1, ADM2, ADORA1, ADORA2B, ADPRH, ADRA1B, ADRA2A, ADRB2, AEBP1, AEN, AFF1, AFG1L, AGFG2, AGMAT, AGR2, AGTPBP1, AGTRAP, AHR, AK4, AKAP13, AKAP6, ALDH1A2, ALDH1B1, ALDH3B2, ALDH4A1, ALG8, ALK, ALKAL2, ALKBH2, ALKBH4, ALPG, AMER1, AMPD2, AMPD3, AMPH, ANGPT1, ANGPTL6, ANK3, ANKAR, ANKRD1, ANKRD12, ANKRD13A, ANKRD18B, ANKRD2, ANKRD22, ANKRD37, ANO1, ANO2, ANO9, ANOS1, ANP32A, ANP32B, ANP32E, ANPEP, ANXA3, ANXA9, AP1S2, APAF1, APLF, APLP2, APOBEC3C, APOL1, APOL3, APOL6, AQP11, AQP2, AQP3, AQP5, AQP9, ARAP2, AREG, ARHGAP22, ARHGAP24, ARHGAP26, ARHGAP28, ARHGAP4, ARHGAP40, ARHGAP9, ARHGDIB, ARHGEF16, ARHGEF2, ARHGEF26, ARID3C, ARL15, ARMC3, ARMH4, ARPC1B, ARRB1, ARRDC2, ARRDC4, ARSA, ARSI, ARSJ, ARTN, ASB16, ASB5, ASCL2, ASPHD1, ASPNAT, ATG4A, ATOH8, ATP10A, ATP10D, ATP12A, ATP1B1, ATP1B2, ATP1B3, ATP2B2, ATP6V0D2, ATP6V1C2, ATP8A1, AXL, B3GALT2, B3GNT3, B3GNT7, B4GALNT4, BACE2, BAIAP2, BAIAP3, BAMBI, BANK1, BARX2, BBOX1, BCAS1, BCAT1, BCL2, BCL3, BDH1, BDH2, BDNF, BEGAIN, BEND3, BEND5, BEX5, BFSP1, BHLHA15, BHLHE41, BICDL1, BICRAL, BID, BIVM, BLACAT1, BLNK, BMP3, BMP6, BMP8A, BMP8B, BMPER, BNIPL, BOC, BOK, BOLA1, BPIFA2, BSN, BSND, BST2, BTC, BTD, BTN3A1, BTN3A2, BTN3A3, C16orf86, C1QL1, C1QTNF1, C1R, C1S, C1orf116, C1orf226, C20orf204, C2CD2, C3orf18, C5AR1, C9orf72, CA11, CA2, CAB39L, CACNA1B, CACNA1D, CACNA1H, CACNA2D2, CACNB4, CACNG6, CADM2, CALCB, CALCRL, CALHM2, CAMK1D, CAND2, CAP2, CAPG, CAPN13, CAPN5, CAPS, CAPSL, CARD16, CARD6, CARMIL2, CASP1, CASP10, CASP4, CAVIN1, CAVIN2, CBLN1, CBS, CC2D2A, CCDC102A, CCDC112, CCDC126, CCDC177, CCDC178, CCDC40, CCDC69, CCDC82, CCDC87, CCDC88A, CCDC92, CCDC9B, CCL20, CCL28, CCNA1, CCNYL1, CCR1, CCR4, CCSAP, CCSER2, CD19, CD4, CD40, CD82, CDC42EP1, CDC42EP5, CDH15, CDH18, CDHR1, CDK5R2, CDKL5, CDKN1A, CDKN2D, CDON, CEACAM1, CEACAM19, CEBPD, CEMIP, CEMIP2, CEP104, CEP19, CEP290, CEP350, CEP85, CEP85L, CERS4, CES3, CFAP44, CFAP65, CFAP73, CFLAR, CHCHD4, CHCHD6, CHCHD7, CHD3, CHGA, CHI3L1, CHKA, CHODL, CHRDL1, CHRNA9, CHRNB1, CHST15, CHST2, CHST4, CIBAR2, CILP, CILP2, CIMIP2C, CITED2, CLCNKB, CLDN1, CLDN10, CLDN16, CLEC11A, CLEC7A, CLGN, CLIP2, CLMB, CLPP, CLSTN2, CLUL1, CMPK2, CNGB1, CNIH2, CNN2, CNNM4, CNTN2, COA6, COA7, COL12A1, COL15A1, COL23A1, COL26A1, COL27A1, COL5A2, COL5A3, COL9A1, COL9A2, COMTD1, CORO6, COXFA4L2, CP, CPA4, CPA6, CPEB4, CPED1, CPLANE1, CPM, CPS1, CPXM2, CR2, CRACDL, CRB2, CREB3L1, CRPPA, CRTAC1, CRYAB, CRYBG3, CRYM, CSF1, CSRNP2, CST6, CTF1, CTHRC1, CTR9, CX3CL1, CXCL1, CXCL16, CXCL2, CXCL6, CXCL8, CXCR4, CYB5R4, CYBRD1, CYP1A1, CYP2S1, CYP2U1, CYP46A1, CYP4B1, CYP4X1, CYP8B1, CYTIP, DAB2, DACT3, DAPP1, DCLRE1A, DCTPP1, DCXR, DDC, DDHD1, DDIT4, DDN, DDR1, DDR2, DDX60, DECR1, DEF6, DENND2C, DENND2D, DENND4A, DENND5B, DEPDC7, DEUP1, DFFB, DGKQ, DHRS2, DHRS3, DHRS9, DIPK1B, DIPK2A, DIRAS2, DISC1, DISP3, DKK2, DLC1, DLG4, DLL4, DLX1, DMKN, DMRT1, DMRTA1, DMTN, DMXL1, DMXL2, DNAH10, DNAH3, DNAJB13, DNAJC1, DNAJC15, DNAJC17, DNAJC22, DNAJC6, DNALI1, DNASE1L2, DNER, DNMT3B, DNPH1, DOCK10, DOCK3, DOCK8, DOK1, DOK7, DOP1A, DOP1B, DPAGT1, DPF3, DPYD, DPYSL3, DRAXIN, DRC1, DSC2, DTX3, DTX3L, DUS4L, DUSP18, DUSP9, DYDC2, DYNC1I1, DYSF, E2F2, ECHDC2, EDARADD, EDN1, EDN2, EEF1AKMT2, EEF1AKMT3, EEPD1, EFCAB12, EFHB, EFHC2, EFNA1, EFNA2, EFNB2, EFR3B, EGFL6, EGLN3, EGR2, EHF, EIF5A2, ELAPOR1, ELAPOR2, ELFN2, ELK3, ELL2, ELOVL3, ELOVL4, ELOVL6, ELOVL7, EMILIN2, ENDOD1, ENO2, ENPEP, ENPP1, ENPP2, ENTREP3, EPAS1, EPB41L5, EPGN, EPHA3, EPHA6, EPHA7, EPHB3, EPHB4, EPHX4, EPN3, EPPK1, EPS8L1, EPSTI1, ERG, ERN1, ERO1B, ERP27, ESRRG, ETFDH, ETV4, ETV5, ETV6, EVA1A, EVA1C, EVC, EVI5, EVI5L, EXOC6B, EYA2, F12, FA2H, FAAH2, FABP6, FADS2, FAIM, FAM107A, FAM114A1, FAM131C, FAM151B, FAM161B, FAM167A, FAM171A1, FAM181A, FAM219A, FAM222A, FAM234A, FAM241A, FAM86B1, FAR2, FARP2, FAS, FAT4, FBLIM1, FBXL19, FBXL7, FBXO2, FBXO48, FBXO6, FCGR1A, FCHO1, FERMT1, FGD3, FGD6, FGF12, FGFBP1, FGFR1, FGFR3, FHAD1, FHL2, FILIP1, FITM2, FJX1, FKBP10, FKBP5, FLNC, FLOT1, FLRT2, FMNL1, FMNL2, FNDC1, FOS, FOXA3, FOXF2, FOXJ1, FOXL2, FOXRED2, FREM1, FREM2, FRK, FRMD4A, FRMD4B, FRMD6, FRYL, FRZB, FSCN1, FST, FUT3, FXYD5, FZD2, FZD5, FZD9, GABBR2, GABRA3, GABRB2, GABRD, GABRP, GABRQ, GADL1, GALC, GALM, GALNT10, GALNT14, GALNT18, GALNT7, GALR2, GAREM1, GAREM2, GARRE1, GAS2, GAS2L3, GAS7, GASK1B, GATB, GATM, GBF1, GBP1, GBP3, GBP4, GCH1, GCLC, GCNT2, GCNT3, GDF11, GDF15, GDPD5, GFPT2, GFRA1, GGN, GGT6, GGTLC2, GIPC3, GJA1, GJA3, GJB3, GJB6, GLCCI1, GLCE, GLDC, GLI2, GLIPR1, GLIS2, GLIS3, GLS, GLT8D2, GLTPD2, GNG11, GNG4, GNMT, GPC3, GPC5, GPHRB, GPM6A, GPR156, GPR158, GPR162, GPR39, GPR87, GPRC5A, GPRC5C, GPRIN2, GPRIN3, GPX8, GRAMD1C, GREB1L, GRHL3, GRIK2, GRIN1, GRIN2A, GRIN2B, GRIN2D, GRK5, GRM1, GRM2, GSAP, GSC, GSDMC, GSN, GTF2IRD1, GTF2IRD2B, GTF3C6, GUCA2B, GUCY1A1, GUCY1A2, GYG2, H1-0, H1-2, H1-4, H1-5, H2AC11, H2AC13, H2AC19, H2AC21, H2AC25, H2AC6, H2AC8, H2AJ, H2BC11, H2BC15, H2BC18, H2BC21, H2BC26, H2BC5, H2BC9, H3-5, H3C10, H3C13, H3C15, H3C2, H3C8, H4C12, H4C15, H4C16, H4C5, H4C8, H4C9, HABP4, HACD4, HAGHL, HAP1, HAPLN3, HAUS3, HCAR1, HCK, HEATR5A, HEATR5B, HECTD4, HECW1, HERC1, HERC3, HERC6, HES6, HEXIM1, HFE, HGD, HHIPL1, HIVEP3, HKDC1, HMGCLL1, HNF4G, HOGA1, HOMER3, HORMAD1, HOXA1, HOXA10, HOXB13, HOXB7, HOXC4, HOXC6, HOXC8, HOXD11, HOXD13, HOXD8, HPCAL1, HPCAL4, HPDL, HPN, HRCT1, HRH1, HS6ST2, HS6ST3, HSBP1L1, HSD11B2, HSD17B14, HSD17B8, HSD3B7, HSF2BP, HSPA12A, HSPA4L, HUNK, HYCC1, IBA57, ICAM1, ICAM5, ID2, IDNK, IFFO2, IFI35, IFI44, IFI44L, IFIT1, IFIT2, IFIT3, IFITM2, IFITM3, IFNE, IFNGR2, IFRD2, IGF2BP1, IGF2R, IGFBP3, IGFBP5, IGFBP6, IGFBPL1, IGSF1, IKBKE, IKZF2, IL11, IL12A, IL15, IL15RA, IL17RC, IL18R1, IL1R1, IL1R2, IL1RAPL2, IL20RA, IL22RA1, IL27RA, IL32, IL36RN, IL4I1, IL4R, IL7R, INA, INAVA, INHBB, INHBE, INKA2, INO80C, INPP4A, INPP5F, INPP5J, INPPL1, INTS14, IQCN, IQUB, IRAG1, IRF7, IRF8, IRS1, IRX3, ISG15, ISG20, ISOC2, ITGA2B, ITGA5, ITGA6, ITGA9, ITGB6, ITPR1, ITPR3, IZUMO4, JADE2, JAK3, JMJD7-PLA2G4B, JPH2, JPH3, KANK4, KAT2A, KAT2B, KBTBD8, KCNB1, KCNC3, KCNH2, KCNH3, KCNIP1, KCNIP3, KCNJ12, KCNJ13, KCNJ15, KCNJ16, KCNJ2, KCNJ5, KCNK13, KCNK15, KCNK2, KCNK6, KCNMA1, KCNQ3, KCNQ5, KCNS1, KCNT1, KCTD15, KDM1B, KHDRBS3, KIAA0513, KIAA0930, KIAA1958, KIDINS220, KIF1A, KIF21B, KIF26B, KIF3A, KIF5C, KIFC3, KISS1R, KIT, KITLG, KLF2, KLHDC8A, KLHL15, KLHL3, KLHL32, KLHL35, KLHL7, KLHL8, KLK6, KMT2C, KNL1, KREMEN2, KRT16, KRT17, KRT18, KRT23, KRT4, KRT5, KRT80, KRT83, KSR2, L3MBTL3, LACTB, LAMA3, LAMA4, LAMC3, LAMP3, LARGE1, LARGE2, LBH, LCP1, LDLRAD1, LEMD1, LFNG, LGALS14, LGALS9, LGMN, LGR5, LHFPL4, LHFPL6, LHX1, LIF, LIFR, LIMA1, LIMS2, LIN28B, LINGO1, LIPC, LIPH, LIX1, LMO1, LMO3, LMTK1, LOX, LOXL2, LOXL3, LOXL4, LPAR1, LRAT, LRFN1, LRFN4, LRG1, LRMDA, LRP11, LRP2, LRRC10B, LRRC17, LRRC32, LRRC41, LRRC4B, LRRC73, LRRC75B, LRRN2, LRRN4, LTA4H, LTBP2, LTBR, LTF, LY6K, LYST, LZTS2, MAB21L3, MAB21L4, MACC1, MACROH2A2, MAFA, MAGOHB, MAK, MAL, MALL, MAMDC2, MAN1C1, MANEAL, MAOA, MAP1A, MAP1B, MAP1LC3B, MAP1LC3B2, MAP1LC3C, MAP2, MAP3K3, MAP3K9, MAP4K1, MAPK13, MAPK3, MAPK8IP1, MAPKAPK3, MAPKBP1, MAPRE2, MAPRE3, MAPT, MARCKS, MBNL3, MCPH1, MCRIP2, MCTP1, MDFI, MDFIC, MDH1B, ME3, MEGF9, MERTK, MESP1, METAP1D, METTL21A, MEX3B, MFAP2, MFHAS1, MFSD11, MFSD6L, MGAT3, MGLL, MGST1, MGST2, MIA3, MICA, MICAL3, MIEN1, MISO1, MIX23, MKNK1, MLKL, MMACHC, MMP17, MMRN2, MNMIP1, MOCOS, MORC4, MORN4, MPHOSPH9, MPP1, MPZL2, MR1, MREG, MRM1, MRPL11, MRPL23, MSI1, MSI2, MT2A, MTCL1, MTHFD1L, MTHFR, MTMR2, MUC1, MUC15, MUC7, MVB12B, MVP, MX1, MX2, MXD1, MXRA5, MYADM, MYBL1, MYCBP2, MYCN, MYD88, MYEOV, MYH15, MYL11, MYL9, MYLK2, MYO16, MYO1D, MYO1E, MYO3B, MYO6, MYO7A, MYO7B, MYT1, MZT2A, NAAA, NAALADL2, NACC2, NAGA, NAGPA, NAIF1, NALF2, NANOS1, NATD1, NAV2, NBEA, NBPF1, NCAM2, NCKAP5, NCOA3, NDRG2, NDRG4, NDST1, NDST3, NDUFC1, NEBL, NECTIN1, NEFH, NEGR1, NEK11, NEK9, NEU1, NFATC1, NFATC4, NFE2, NFIC, NFKB1, NFKBIA, NFKBID, NGFR, NHERF1, NID2, NIPAL2, NKX2-1, NKX2-8, NLGN3, NLGN4X, NLRC5, NME1, NME4, NME5, NMI, NMT2, NOCT, NOG, NOS1AP, NOS3, NOX4, NOX5, NPAS3, NPEPL1, NPIPB11, NPM2, NPPC, NPR1, NPR3, NPTX1, NPTX2, NPTXR, NPY, NR4A3, NRG1, NRG4, NRGN, NRIP3, NRP1, NRROS, NSMAF, NSMCE1, NT5DC3, NT5E, NTN4, NTNG1, NTRK2, NUDT10, NUDT11, NUPR1, NUTM2A, NUTM2D, NXF1, NXT1, NYAP1, NYNRIN, OAF, OAS1, OAS3, OBSL1, OCEL1, ODAD2, OLFM2, OLFM3, OLFML2A, OLIG3, OPHN1, OPLAH, OPRPN, OSBPL6, OSTF1, OTUB2, OTUD1, OTULINL, OXCT1, OXGR1, OXTR, P2RX5, P2RY6, P3H1, P4HA1, P4HA3, PABIR1, PACSIN1, PACSIN3, PADI2, PAG1, PAIP2B, PAK5, PALD1, PALM3, PALMD, PANX2, PARP10, PARP12, PARP14, PARP9, PARVB, PBRM1, PC, PCBP3, PCDH10, PCDH17, PCDH19, PCDHAC1, PCDHB6, PCDHGB4, PCGF2, PCK1, PCLO, PCP4L1, PCSK5, PCYOX1, PDE11A, PDE1A, PDE3A, PDE3B, PDE4A, PDE4B, PDE4DIP, PDE6A, PDE6D, PDE7B, PDE9A, PDGFB, PDGFRL, PDK2, PDK3, PDZK1, PDZRN4, PEG10, PEMT, PEX39, PGAP1, PGAP2, PGBD5, PGC, PGCKA1, PGGHG, PHACTR2, PHEX, PHF19, PHF7, PHLPP2, PHYH, PI15, PIANP, PIERCE1, PIEZO2, PIGH, PIK3AP1, PINK1, PIPOX, PIR, PITPNM2, PITPNM3, PITRM1, PKD1, PKN3, PLAAT4, PLAC1, PLAGL1, PLAT, PLAU, PLAUR, PLCB1, PLCG2, PLCH1, PLCL1, PLCL2, PLD1, PLEK2, PLEKHA2, PLEKHA4, PLEKHG4B, PLEKHN1, PLEKHS1, PLP2, PLPP1, PLPP2, PLPP3, PLPP4, PLPP7, PLPPR3, PLXDC2, PLXNA3, PLXNB3, PNMA3, PNPLA5, PNPLA8, PNRC1, POLE2, POLG, POLR1H, PON2, POU4F1, POU6F1, PPM1L, PPM1N, PPP1R12B, PPP1R14B, PPP1R16B, PPP1R1A, PPP1R3B, PPP4R4, PRDM5, PREX1, PREX2, PRICKLE1, PRKAR2B, PRKCA, PRKCG, PRKG2, PRLR, PROCR, PROM1, PROM2, PRORP, PRR15L, PRR29, PRR5L, PRRX2, PRSS22, PRSS23, PRSS35, PRTFDC1, PRUNE2, PSKH2, PSMB10, PSMB8, PSMB9, PSTPIP2, PTAFR, PTGIS, PTPA, PTPRB, PTPRR, PTX3, PWWP2B, PXDC1, PYCR1, PYGB, PYGO1, QTRT1, RAB19, RAB27A, RAB29, RAB30, RAB3B, RABEPK, RAC2, RAC3, RAD51D, RADX, RAG1, RALGAPA1, RALGAPA2, RAP1GAP, RAP2A, RAPGEF3, RAPGEF4, RAPH1, RARG, RARRES1, RASGEF1A, RASGRP2, RASL10B, RASL12, RASSF4, RASSF9, RBFOX3, RBM11, RBM47, RBMS3, RBP7, RBPMS2, RCAN2, RCN1, RD3, RDH10, RECK, REEP6, RELB, RELL1, RELL2, REM2, REPS2, RERG, RERGL, RET, RETSAT, RFTN1, RGCC, RGL2, RGS14, RGS19, RGS2, RGS20, RGS6, RGS9, RHBDL2, RHOB, RHOBTB1, RHOQ, RILP, RIMKLA, RIMS1, RIN2, RIN3, RINL, RIPOR2, RIPPLY3, RMC1, RNASEH2B, RNASEH2C, RND2, RNF144B, RNF152, RNF208, ROBO1, ROPN1L, RORB, RORC, RP1, RPL3L, RPS6KA2, RPS6KA5, RPS6KL1, RRM2B, RSPH4A, RTL5, RTN1, RTN4IP1, RTN4RL2, RUNX2, RUNX3, RUSC2, RYR1, S100A16, S100A2, S100A3, S100A4, S1PR2, S1PR3, S1PR5, SACK1A, SACS, SALL4, SAMD10, SAMD12, SAMD9, SAMD9L, SAMHD1, SAP30, SARDH, SCARA3, SCEL, SCMH1, SCN2A, SCN2B, SCN4B, SCN9A, SCNN1A, SDCBP, SEC14L6, SECISBP2L, SELL, SEMA3B, SEMA3D, SEMA4A, SEMA4F, SEMA5B, SEMA6A, SEMA6B, SEMA6C, SENP1, SEPTIN10, SEPTIN4, SERINC5, SERPINA1, SERPINA5, SERPINB7, SERPINB9, SERPINE2, SERPING1, SERPINH1, SERPINI1, SERTAD1, SESN3, SFN, SFXN4, SGCD, SGCG, SGK1, SGPP1, SGTB, SH2D2A, SH2D3C, SH3BP1, SH3BP5, SH3GL2, SH3RF1, SH3TC1, SHANK2, SHFL, SHISA9, SHISAL1, SHROOM4, SIRPA, SIRT1, SIX3, SKI, SLC11A1, SLC11A2, SLC12A6, SLC12A8, SLC15A2, SLC16A14, SLC16A5, SLC16A9, SLC17A7, SLC18B1, SLC19A1, SLC1A3, SLC22A23, SLC22A31, SLC24A3, SLC25A30, SLC25A43, SLC26A11, SLC26A7, SLC27A3, SLC28A3, SLC2A10, SLC2A13, SLC2A9, SLC30A2, SLC30A3, SLC30A4, SLC37A1, SLC38A3, SLC45A1, SLC4A10, SLC52A3, SLC66A3, SLC6A11, SLC6A12, SLC6A6, SLC6A9, SLC8A1, SLC9A4, SLCO2A1, SLIT2, SLITRK5, SMAGP, SMCO4, SMIM1, SMIM10, SMIM10L2B, SMIM14, SMIM3, SMIM43, SMO, SMPD3, SMTN, SNAP91, SNCAIP, SNCG, SNPH, SNTB1, SNX22, SNX29, SNX30, SOD3, SORBS1, SORBS2, SORBS3, SORCS1, SOSTDC1, SOX8, SP100, SP140L, SP6, SPAG17, SPAG9, SPATA17, SPDEF, SPDYE2, SPEF1, SPEG, SPINK2, SPIRE1, SPNS2, SPR, SPRED3, SPRY1, SPTAN1, SPTBN5, SPTSSB, SPX, SRGAP2, SRGAP2B, SRGAP2C, SSC4D, SSH3, SSTR1, SSUH2, SSX1, ST6GALNAC1, ST6GALNAC4, ST8SIA1, ST8SIA5, STAG3, STAP2, STARD9, STAT5A, STAT6, STC2, STEAP1, STEAP3, STIM2, STING1, STK31, STK32C, STRIP2, STX10, STX12, STX19, STX2, STX7, STXBP1, STXBP5L, STYK1, SULF1, SULT1A1, SULT2B1, SUSD4, SUSD5, SVOPL, SYCP2, SYDE1, SYK, SYN2, SYNC, SYNE2, SYNE4, SYNGR1, SYNJ1, SYNM, SYNPO, SYP, SYT16, SYT17, TACR1, TAF3, TAFA4, TAFA5, TAMALIN, TAOK3, TARS3, TBC1D10C, TBC1D12, TBC1D16, TBC1D20, TBKBP1, TBL1XR1, TBX10, TBX19, TCAF2, TCEA3, TCHH, TCP11L1, TEKT2, TENM1, TENT5C, TEP1, TERT, TESK2, TESMIN, TEX14, TEX2, TFAP2A, TFAP4, TFCP2L1, TFEB, TGFB1I1, TGFB3, TGFBI, TGIF2, TGM1, TGM2, THRSP, THSD4, TIAM1, TIGD3, TIMCC, TIMP1, TIPARP, TLCD3A, TLE2, TLE4, TLE6, TLL1, TLL2, TLN2, TLR1, TLR3, TLR6, TMCC2, TMCC3, TMCO4, TMEFF2, TMEM100, TMEM121, TMEM131L, TMEM132B, TMEM144, TMEM150C, TMEM151B, TMEM154, TMEM158, TMEM178A, TMEM184A, TMEM191B, TMEM191C, TMEM221, TMEM231, TMEM240, TMEM254, TMEM266, TMEM267, TMEM273, TMEM38A, TMEM38B, TMEM86A, TMEM92, TMEM94, TMEM98, TMOD2, TMPRSS13, TMPRSS2, TMPRSS3, TMPRSS4, TMPRSS9, TMT1A, TMT1B, TMUB1, TNFAIP2, TNFRSF11A, TNFRSF11B, TNFRSF13C, TNFRSF19, TNFRSF8, TNFSF10, TNFSF12, TNFSF14, TNFSF15, TNFSF9, TNNT1, TNNT2, TNRC6C, TNS1, TNS3, TOE1, TOGARAM2, TOMM40L, TP53I11, TP53INP2, TP73, TPD52L1, TPH2, TPK1, TPM2, TPM4, TPPP, TRANK1, TRERF1, TRIB2, TRIB3, TRIL, TRIM14, TRIM16, TRIM22, TRIM24, TRIM36, TRIM46, TRIP6, TRMT1, TRNP1, TRPC1, TRPM2, TRPV4, TRPV6, TSGA10, TSHR, TSKU, TSNARE1, TSPAN1, TSPAN13, TSPAN33, TSPAN5, TSPEAR, TSPO, TSPOAP1, TTBK2, TTC14, TTC21B, TTC27, TTC3, TTC39A, TTL, TTLL7, TTLL9, TUBA1A, TUBA4A, TUBB2A, TUBB6, TXNDC15, TXNDC16, TXNIP, TXNRD1, TXNRD2, TYRO3, TYW1B, TYW3, UBA7, UBE2D4, UBE2L6, UBR3, UBXN8, UFC1, UFSP2, UGT2B7, UNC13B, UNC5B, UNC5C, UNC79, UPK1B, UPK3B, UROD, USP11, USP21, USP45, VAMP1, VANGL2, VASH1, VAX2, VCAN, VEPH1, VGLL1, VILL, VIT, VPS13A, VPS13C, VPS35L, VTCN1, VWA2, VWA5B2, WASF3, WDR17, WDR4, WDR44, WDR47, WDR72, WIPF3, WNT10A, WNT10B, WNT3, WNT5A, WNT5B, WNT9A, WSCD2, WWC3, XBP1, XDH, XPOT, XRCC4, YPEL1, ZBED2, ZBTB47, ZBTB7C, ZC2HC1A, ZC3H6, ZCCHC12, ZCCHC14, ZCCHC2, ZCCHC24, ZDHHC1, ZDHHC14, ZFAND4, ZFP36L1, ZFP37, ZFYVE1, ZFYVE28, ZHX2, ZHX3, ZKSCAN2, ZMYND8, ZNF219, ZNF239, ZNF318, ZNF32, ZNF358, ZNF391, ZNF445, ZNF467, ZNF469, ZNF488, ZNF491, ZNF532, ZNF540, ZNF573, ZNF618, ZNF649, ZNF654, ZNF688, ZNF689, ZNF697, ZNF699, ZNF750, ZNF792, ZNF799, ZNF804A, ZNF827, ZNF853, ZNRF3, ZP3, ZSWIM6, ZSWIM8, ZYG11B
